Paper: PMC3475437
Source: Rummagene, which extracts columns of genes from supplementary tables. Genes are given as human symbols even where the study used another organism, and not in the table's order.

Column: cbr017e007.nxml--Gene_symbol
Caption: GAPDH and beta-2-microglobulin as internal housekeeping gene controls to normalize technical variability between samples (**Table 1**)  Microarray compared with real-time PCR3 hNR4A3TNFRSF11BSCYA20NR1D2CCNA1DLX2CREB1IRS1PDGFATCF8MEOX1ITPR3HSF1MAP3K6DGKZCHAF1ANR2F2FGF9NFYBGATA2TSNDDX3XRIOK3IGF1
Genes (24): CCL20, CCNA1, CHAF1A, CREB1, DDX3X, DGKZ, DLX2, FGF9, GATA2, HSF1, IGF1, IRS1, ITPR3, MAP3K6, MEOX1, NFYB, NR1D2, NR2F2, NR4A3, PDGFA, RIOK3, TNFRSF11B, TSN, ZEB1
